Paper: PMC10670567
Gene lists read by software from the paper's tables and supplementary files (Rummagene). Names were converted to human gene symbols, whatever the organism studied; row order is not kept.

Column: children-10-01812.nxml--Phenotype
Caption: of pathogenic and likely pathogenic (P/LP) variants located in ribosomal protein (RP) genes [3] (**Table 1**)  The genetic landscape of DBA in RP genesDBA1DBA6DBA7DBA10DBA5DBA3DBA9DBA4DBA8DBA12DBA11DBA13DBA15 with MFDDBA uncategorizedDBA16DBA17DBA19DBA18DBA20
Genes (16): RPS15A, RPS24, RPL11, RPL27, RPS26, RPS7, RPS27, RPS29, RPS10, RPS17, RPL18, RPL26, RPL15, RPS19, RPL35, RPL35A
